Source: Rummagene, which extracts columns of genes from supplementary tables. Genes are given as human symbols even where the study used another organism, and not in the table's order.

Genes (7): CXCL9, CXCL5, CCL17, CCL2, CXCL11, CCL5, CXCL10
Column: IJDA_9_1838176.nxml--Mediator; IJDA_9_1838176.nxml--Parameter
Caption: (49.4%) (p < .001; p < .001; p = .005; p < .001, respectively) (**Table 4**)  Biochemical data before and after therapy by herbal medicine, as well as relative changes of investigated mediatorsMCP-1RANTESIP-10EotaxinTARCMIP-1αMIP-1βMIGMIP-3αENA-78GROαI-TACIL-8

Paper: PMC7646548
